Paper: PMC9297641 (part 75 of 92)
Source: Rummagene, which extracts columns of genes from supplementary tables. Genes are given as human symbols even where the study used another organism, and not in the table's order.

Column: 12920_2022_1306_MOESM3_ESM.xlsx-GO_gene_sets_used_in_the_GSEA-Unnamed_245
Caption: Additional file 3. GO and KEGG gene sets used in the GSEA
Genes (438): TCF7L2, GREM1, RAB33B, ZFP36L2, SCYL1, CALM3, PPP1R8, ICOS, SRC, TMEM106B, CD2, BCL2, PHLDB2, SEC23B, NUMA1, PSMD12, REEP6, ARL6IP6, PIK3CA, PCDHB14, P2RX1, GRIPAP1, NHERF1, GOSR2, PRPF31, SH3PXD2B, CRTAM, SNCA, SLCO2A1, PORCN, DYRK1A, NEK10, TLE6, THBS1, PKD2, CAD, PHACTR2, SLC14A2, PRKDC, IPO9, PSMC4, TBX22, AIP, RNASEH2A, ROM1, OR5B2, ZFP36L1, CLDN11, FGF23, NFE2L2, PREX1, TNIK, RSPRY1, ZSWIM6, LGMN, SUMF1, SORT1, JMJD1C, PPARG, STX10, CAPZB, RALGPS1, PDE4D, COL5A1, GSTO1, GPR68, CBL, RSPO2, IARS2, TIMM8A, RPS5, EIF4H, CLDN6, TRIP4, PPFIA3, TGFBR2, RPL35A, CD81, AMN, PDE8A, MAD2L2, RYR1, ZBTB16, SEMA6A, HIRA, GALK1, RAD18, SPTBN4, PHOX2B, ADAM17, BTRC, AURKAIP1, CA2, HYLS1, RCSD1, UNC93B1, SOCS5, SLC30A1, P4HB, DCTN1, ATP7B, NIN, STC1, FGF3, ABL1, TIMP1, EXOSC3, CYP26B1, MYO1D, ZMPSTE24, RNF128, VEGFA, SIX5, ZFP36, PRKAR1A, ACP1, MALT1, RIN2, NTNG1, SLC8A2, SLC26A1, VPS18, KISS1, SMURF1, ROCK2, RPS6KA3, P2RX4, BAG3, PER2, TRAF2, NEUROD2, PNKD, NUP107, CHMP1B, WNT7A, SIN3A, NDUFB11, GANAB, MCM3AP, CREBBP, PANK3, CBX4, SATB2, EFNB1, OTX2, FKBPL, ADIPOR2, PLXNB1, PSEN1, GPHN, REST, CCNF, TFRC, GATAD2B, PTAFR, PIGN, NEU1, MRPL4, ATP6V1A, ABCD4, NPPC, TPM3, C5AR1, POT1, DST, FZD9, MRPS10, CAPN2, MMP2, DPAGT1, PDE4C, PIP5K1B, CAPG, PARP9, SPAG9, STXBP2, MTNR1B, RANBP2, CFL2, CASP3, TLR2, LRRC8C, SGCE, SYVN1, PPP2R5A, USP48, AHDC1, TBC1D4, STX17, RPL24, COX5A, MCM10, LY86, SHOC2, BMPR2, SPTA1, SHANK3, LDHB, RFX4, ARL3, CYB5R2, GTF2IRD1, SUMO1, BRSK2, PDE6D, RNF125, DGKZ, NTRK2, BDKRB2, RPL22, BANF1, FXYD7, BAZ1B, PLOD1, MECR, TPST2, RIOK3, PTPRH, EMD, POLE3, SLC25A37, PIAS2, UMOD, DDX54, NLRP3, SYNE2, ERLIN2, AXL, PUS7, CD96, PDC, PRNP, LAMB3, TSKS, USP15, COL18A1, TMC6, RAB8B, RRM2B, HMGCL, MYO9A, SETBP1, NEK1, DISP1, B4GALT2, CCL19, RHOT1, TMSB10, CHST8, CASP10, PKIA, CUL1, PTPN1, PSMD8, SOX10, SIX3, RAI1, PIGT, S100A8, TEC, TMED9, EP300, RILP, ATP7A, PDGFA, TMEM38A, NUP88, SLC25A23, CHMP6, NCF2, DSP, PAK3, TIAM1, SERPINB9, SOX4, PRKAA1, PARD6A, CHD2, COX8A, TSPO, BCL10, PIM1, SDCCAG8, HMGA2, BAK1, A4GNT, CD302, DARS2, STAG2, PKNOX2, SNRPA, PRDX1, CCL16, THRAP3, FBN1, HK1, PCCA, CAMK2B, UBE3B, MEGF8, JAM3, RNF40, LMBRD1, RTN4, OR4X1, PFN1, PLOD3, MS4A1, PSMD13, SMARCC1, LZTR1, TMCO1, RFPL1, SPATA2, SYTL1, SLC4A1, BCL11A, TNF, MTSS1, CHD7, TOE1, MTMR2, SLC3A2, CTBP1, FADD, NFKB1, AFG3L2, SCN4B, THUMPD2, HDAC4, GHRL, MDH2, PTPRJ, TDP1, SCT, TINF2, PF4, GJA10, SIL1, CD4, VAMP8, CALR, KRAS, WNT11, RPS9, XRCC5, MAP2K1, SON, P2RY1, TM9SF4, ACOX3, CEACAM1, EIF5A2, TALDO1, ZFYVE26, ARL13B, UTRN, ESPL1, RPS29, SYNJ1, PRKCA, AURKA, TNP1, GNS, PLK4, KLHL22, RB1, NCOR1, MBD5, SCARF1, TAF12, DPYSL5, PPP3R1, ASF1B, PARN, LRRN1, CDCA7, PREPL, RGS4, SLA2, ATP2B3, MIS12, RALB, PDXP, UCP2, DPM3, BBS1, MAPK8IP1, KIF15, STXBP1, ADIPOQ, DMPK, TREM2, PPBP, KLHL21, TRAPPC4, PTK2, PSMB3, KCNK13, ENTPD7, CNOT12, CDC6, DGAT1, BBS4, ATR, AFF4, TGIF1, TBXA2R, PRKACA, PTPN22, UNC45A, TMEM67, LMAN2L, PRKCI, RGS3, GAN, HEATR1, NR1H2, ITGA3, MTX2, CAV1, PLA2G10, RPS18, PPID, MAPK8, PLEKHM1, MAPK11, DOCK7, VPS4B, DYRK3, SV2A, ERCC6, SLC44A4, CBFB, SLC9A1, SLC11A1, SEMA4A, CUL7

Column: 12920_2022_1306_MOESM3_ESM.xlsx-GO_gene_sets_used_in_the_GSEA-Unnamed_246
Caption: Additional file 3. GO and KEGG gene sets used in the GSEA
Genes (433): CHRAC1, C6, PSMF1, CTBP1, TSEN2, PPP2CA, ASH2L, REST, TWIST1, PTN, RALGDS, LGMN, PTEN, PPP2R3C, RSPO2, RGS18, PSMC5, CBL, PAX1, ZNF16, SCN5A, C1RL, RPS3, CASP2, GBA2, CDH2, RYR1, SAV1, AHI1, CTSK, DIP2B, CCND1, VASP, CHD7, CCDC3, ATP6V1G1, CASP9, PGM5, CCL19, OR5AN1, SHH, DHX16, PDGFB, PIN1, ATR, PSME1, ALDOA, CDC6, CPLX1, ANTXR2, STARD8, P2RX3, CDC14B, MAPK10, SMARCD3, NGFR, NCF4, LAPTM5, TCF12, SNRPA1, NR1H4, KALRN, C1orf35, COG6, SNRPB, RIOK2, RBM8A, PTPRS, CDK5RAP2, STAT3, KBTBD8, NDUFS4, BAZ1B, NME2, STK36, IDUA, CARD11, MYLK2, CLDN1, MYSM1, RIN2, SMS, STAT5B, PRRT1, POLR1C, RNF135, CWF19L1, PNKP, ROCK1, ASXL1, TRIM14, SUSD2, AFF2, NSD1, RAC1, RGS2, LMNA, BCAS3, ZNF354A, TRIM54, DDX28, LRRC8A, ATF4, DPF2, SLC12A2, RAB33B, RBM22, RNF4, SPTAN1, PDE6A, CHRNA10, POLR3D, SLC25A36, PIK3R5, UBL4A, STS, SNX25, PPP1R3E, TRPV2, BCL2L1, IFT81, TLR3, NR2E1, KLHL7, CYP26B1, RBM28, NAGPA, PRKACA, CHD4, PSMA1, CAV2, STX8, MDH2, STAR, SARS2, GLYCTK, TFE3, TMEM109, BUB1, BMPR1A, SLC7A5, MED12, PAFAH1B1, TBL1X, BAP1, EBP, CACNB3, RFWD3, TWIST2, HPS4, LACRT, CDCA7, NEK1, HSD17B6, VRK1, USP4, HMGCL, LIN7C, FZD6, MBTPS2, ZDHHC12, KCNK12, DERL1, CD36, HYOU1, CDKL5, SIX4, WNT5B, FXYD6, BAD, NAPA, BMPR2, MAF, PRDX1, PTAFR, NLGN3, TFAP2A, TNXB, STK24, PLEKHM1, PSEN2, CUL7, RDH16, MYO1E, NR2C2, CHMP6, ARHGEF5, PSEN1, STXBP3, CHRNA9, CYP27A1, VPS13B, NDP, MATR3, SCN9A, SYNE2, TNKS, PDE4D, PRIM1, SLC38A2, GNPAT, JAG1, RMI1, KLF7, NUP133, MAP4K2, OPA1, NCOR2, DEGS1, ATP2B3, RGS4, DGKE, MTMR12, LATS1, TMEM67, TCOF1, ABHD5, MYH7, NF1, MME, FAM20A, STXBP2, ITGA6, VPS37A, NR4A2, TNFRSF1B, HMGA2, SOCS1, BTRC, SYP, PSMB4, CDC20, PEX1, B3GALT4, PRKAR1B, IPO4, ADAR, FANCL, SOX13, GDF5, SCP2, TGFBR2, DYRK2, AGRN, XPO1, TRAF3, HEATR5B, EVC2, MRAP, AACS, PIGY, PSMD13, CAMK4, SLC28A3, CCL21, RPGR, CCL20, SCG5, ARHGEF3, NUP98, C1QBP, SPPL2B, DYSF, PKIA, ATP8B1, P2RY1, UBQLN4, SEMA3E, SLC23A2, EBF3, TARBP2, HECTD3, LIPE, SORL1, GLI3, MAP2K2, ATP6V1B1, RAB34, SOX10, RPS6, FOXE3, MAPK8IP3, PTPN11, CYB5R1, ALDH3A2, TP53, FURIN, CD28, FIGNL1, TNFRSF10B, RNPC3, MTX2, MMP2, ANG, TTC12, BTG2, BUB1B, SPOCK2, PIK3R1, NPC1, IFNG, TPST1, PTPN2, CUL3, TRAPPC6A, PSMD9, FOXQ1, PTPN1, TREX1, ATP6V1C1, SRD5A1, DNAJC3, CNNM2, CD8A, RPL23, HERC1, UNC13D, PDE9A, SLC37A4, PRKCA, NGLY1, MRPL20, USF1, TIMP1, SLC6A9, TOR1A, ACAT2, BANK1, PPP2R5D, HLA-DPB1, YTHDC1, TNF, OGT, CHST3, AKT1S1, PKN1, ERCC2, NPR1, GOSR1, TUBB, CRISPLD2, PDZK1, PBX2, FLI1, DDIT4, RPS10, WAS, RPS19, SPTBN1, BTC, CHMP1B, PTPRJ, PKLR, PTPRK, HBG1, NRP1, PODXL, NLRP1, CLEC2B, OR5D16, GPAA1, PDE6D, MYO1G, ATM, CD3E, GUSB, TNNI3, RPRM, TNFAIP3, DMPK, GTF2IRD1, API5, PLA2G6, KCNAB2, RAB11B, ROCK2, PCDHB13, PAX8, TBX3, LDHC, DDX6, MAP3K7, SLC39A7, MAP3K6, BIN3, SPIRE1, DYNC2H1, MAX, SLC12A4, ELOVL3, GAB2, RPL38, TRPC5, GAS2L2, WNT7B, FBXW7, RET, PSMD6, RP2, MUC5B, COL11A2, RELN, SLC2A1, SRCAP, PRKCQ, LPIN2, P2RY6, MRPS7, BMP2, CAMK2D, BBS2, PRKAB1, AVP, TLE6, CRBN, FZD3, TBCD, ZAP70, EPHB4, SLC40A1, PRKCD, TERT, MAGEF1, MKS1, DDC, PSMD10, NEUROD2, MEN1, CALCR, TANC1, ARHGEF2, SMO, KNTC1

Column: 12920_2022_1306_MOESM3_ESM.xlsx-GO_gene_sets_used_in_the_GSEA-Unnamed_247
Caption: Additional file 3. GO and KEGG gene sets used in the GSEA
Genes (438): AVPR1A, BNIP1, ASAH2, PYGO2, BBS12, NDE1, SPHK2, SNRPB, UROS, VPS13D, RRM2B, DNM2, NR2E1, ROCK1, DNMT3A, PPP1R9A, CDC42, HMBOX1, MAFB, ISL1, GFI1, B3GALNT1, PCSK6, KIF14, DCPS, ZNF304, CCDC51, SMCHD1, RPRM, AOC3, NMT2, C19orf12, CXCL11, NIPBL, TNFRSF10A, CDH23, NTRK1, CCL19, GOSR2, CHD7, TMEM59, G3BP2, PHF6, CD14, PIAS1, PPARG, DLG3, CBLB, WIPI1, ASH1L, SLC4A11, PSMC6, BBS2, NCK2, GATA5, PLXDC1, MYOT, SPTB, P2RY13, AP3B1, TRIP4, WT1, PTPRN, PRKACB, KCNAB1, ARF1, TBCE, MAPK11, TUBGCP6, VPS37B, GFM2, FAM3A, TIAM1, ARSG, OCIAD1, ISCU, CCL20, CDC14A, RPL27, SEMA5B, SOX13, SEMA5A, PSMA2, TEK, RHBDD1, DDHD2, ASXL2, MEIS2, FZD5, PLA2G12B, CEP164, OR8H3, REEP1, USP27X, SAFB2, PTDSS1, ATP6V1A, VAMP1, CCDC28B, ATAD3A, ARMCX3, RNF122, HPS6, NF1, IL6, SOD1, NEUROD2, TLR8, RPGR, SIGLEC10, RASIP1, RAP1A, PCDHB9, DMPK, SRF, SOX12, MBD5, RRM1, PTPRC, PRKAR1A, CAPN3, HDAC4, GFI1B, AP3B2, NSDHL, FADS1, PURA, SPC25, RGS11, DYRK1A, MAGEL2, DHH, ITSN1, SPTBN4, CEP72, ACTN4, NPFF, RORA, CASK, BAZ1B, ATM, HAP1, BRIP1, AXL, ASAH1, FCGR3A, TFRC, PLXND1, SDCCAG8, LRP5, GLI3, RALB, PLCG2, COL20A1, PDP2, ALPL, MYD88, SMARCA2, PDE7A, RGS3, ACBD4, GNAS, ZNHIT3, RAB34, VPS13B, PEX19, KRAS, INS, TBC1D4, DYRK1B, RFWD3, TCOF1, TP53INP2, CLCN4, VCL, POGZ, DTNBP1, CA2, WDR81, TOMM22, SLC23A1, ISLR2, STK36, RPS20, DGKD, SLFN11, XRCC5, NRAS, TSNAX, CD244, ACTN2, NXN, ARMC5, PRKACA, RIPK4, NKX2-6, FGF3, STAT5B, PRDM9, MYO5A, MINK1, CCL21, SOCS3, RPS29, PKP4, TNNT2, GUCA1B, GHRL, RPS6, HSPB3, COX15, TNFSF4, PPP2R3C, MRPS18A, TOR1A, TPH1, JAK3, PRKCE, FANCL, P2RX4, CUEDC2, COP1, MYCN, ACTN1, MRPS22, LONP2, KCNK9, ALMS1, CUL4B, TRIO, TBP, CCT5, TLR4, DGAT2, ZFP36L2, PEX11B, FRMD4A, DCXR, PKP2, BRCA2, NEK1, PSEN1, ROCK2, TIMP2, SLC22A5, GPR161, MTMR6, PAX8, ITGB1BP1, SBF1, PRNP, TRPV4, SOX4, CYFIP2, PEX7, CBL, PSAP, RFX3, ANTXR1, DGKE, EYA4, SURF4, IL33R, RECQL5, LZTR1, DIXDC1, MRPS2, STXBP3, EIF4E2, PDE1B, CLEC7A, SCT, TWIST1, TRIM52, PTEN, PAWR, CUL1, GATA1, CASP3, PLEKHG4, TREM2, BCL11A, PRKCZ, RBM8A, PLAA, FYCO1, MAP1LC3A, SPSB2, CLDN9, KIAA0753, JPH3, SH2D1A, PTCH2, CFL2, TG, RYR1, TRAF5, ZNF703, TNR, GJB1, GUSB, PSME1, BCCIP, RNF5, PTGES2, TWSG1, PPP3CC, PLAG1, PLA2G10, SLC39A8, RSPRY1, MRPL20, MAP3K12, RPS11, OGDH, MKKS, PDE6G, TBX3, PSMD11, PDGFB, FANCG, RPP21, EGLN1, SESN2, RPS7, PSMD10, POR, NKX3-1, PRKAB2, RAC3, TRAPPC2, SPPL2B, POF1B, SLC25A4, MAP2K2, SLC12A9, MRPS28, FUS, PTPN6, AKR1C3, PADI4, CYP2R1, NOLC1, BCL6, PIK3R1, CRB2, PTPRM, PRICKLE1, ERRFI1, TCF15, ATRX, SLC29A3, ZYG11B, IER3IP1, CHMP1B, PDGFC, CHST11, ISCA1, SIM1, PLEKHA5, COG3, MDH2, STK10, ABCG4, WNT2B, VAMP4, PPARA, VPS26A, PDE4D, ATP8A2, RYR2, RAI1, TGFB3, PAK1, IFT122, SMO, PSME2, MAPKAPK2, ARID1B, FAT4, PRKCD, PRKAR2A, ATP6V1B2, GANAB, GALNS, CLCNKB, PRMT7, PARVG, AXIN2, WRNIP1, SLC38A1, ARHGEF11, OR4D10, TPST2, TGM2, ETFB, ARX, RNF6, IGFALS, PIK3C2A, ZBTB16, METTL3, CALR, UBB, SNX3, CAMK2B, AHDC1, WIPF1, ARL6IP6, VCAM1, FOXP3, SCARB1, CEACAM1, BLM, ACSL4, MUS81, EAF1, BTG1, MYADM, CD40LG, NEO1, CALM1, MAP2K1, ARK2C, NR1H4, EIF2B4, AARSD1, SOS1, SRC, PNKP, BMPR2, PICALM, RAC2, PDGFRA, RPS27, ACSS2, ABCB1, PPP2R1A

Column: 12920_2022_1306_MOESM3_ESM.xlsx-GO_gene_sets_used_in_the_GSEA-Unnamed_248
Caption: Additional file 3. GO and KEGG gene sets used in the GSEA
Genes (425): TMC5, TGFA, MOCOS, ISCA1, PIK3CA, PARP10, PANK2, RYR3, SBDS, PXN, VAMP2, PTK2, CAT, PSMB5, FZD1, ITGB1BP1, SH3PXD2B, RPS9, IFT140, TMEM39B, CASK, SLC25A20, KCNN3, ATN1, ALAS2, CEP290, HPRT1, CNTNAP1, RB1, HYLS1, STAC3, SYNJ1, PKIA, TGIF1, BRSK2, CDKL5, ACO2, PDE8A, ZBED1, SYNJ2BP, CDH1, RAB34, DTL, ZBTB16, CCT5, FANCG, CASP3, ARL3, FAM53B, SPG21, BNIP3, TEAD1, SRCAP, GPT2, RTN4, RPS12, LMOD3, CTRC, NEB, LDHA, DPM1, EFHC1, CALM1, PRKAR2B, ELMO1, ZNF502, DGAT1, CCBE1, PDE6G, TRPM4, CALCR, STX16, PLSCR3, WDR19, SEMA5B, RHBDF2, PRKDC, GMNN, NUMB, DAZ3, MATR3, OPA1, PARL, ALDH8A1, NUMA1, SFRP1, XYLT1, MTMR4, IL10, BAG4, GK, PTX3, ARFGEF2, VPS11, ABCG5, ECE1, FEZ2, TUBB6, PLA2G7, BST1, VPS33A, POLR1C, CYP4F11, GPAM, IDH3B, PARD3, RORA, PTPN11, SEMA3G, POLR1D, BCR, RRM1, APTX, TUBGCP2, RALA, NR1H4, SGTA, FZD5, FLI1, POU3F4, PSMD12, NT5DC3, ZW10, STK11, RGS4, CCL21, SLC4A7, OMG, PAK1, HAVCR2, ZFP36L2, BIRC6, SF1, RPS17, DDX24, PTN, MRPS10, TGFB1I1, PIN1, SETBP1, SERPINE1, ARID2, ZMPSTE24, PDK2, PSAP, SUMO1, SLC13A3, RAB8B, CDC20, SLA2, CAV1, ATXN10, GOLPH3L, KIAA0753, EDN1, SSBP1, THBS1, PDGFRA, MCEE, PRKCG, NUDT11, SEMA5A, LOXL3, POU3F2, PRKACA, RNASEH2A, LMX1B, TYMS, NMI, MCCC1, SASH1, FIS1, RAP1B, PLS1, REEP4, CBLL1, PPP1CB, LOC102724197, SSH2, KIF7, BBS4, CLCN4, NSMAF, CDK5R1, BRCA2, CD8A, IL27RA, OR10G7, PRKCD, OSBP, PSMD11, IQGAP1, RNF20, MYO5B, HOXD13, SLIT2, KLHL7, PAWR, HYCC1, TMSB4X, COL4A3, LONP2, STIM1, CNNM2, OR5T3, WRNIP1, AFF4, ABCB1, IL6, NUP153, MMP14, PEX11A, TIMP4, ADAMTS10, SLC14A2, WDR5B, UROS, SNRPB2, FGFRL1, ERRFI1, RPL26L1, TRPC5, FADS3, PDCD1, TNFSF14, PRTN3, ERCC6, RPL23, MYOT, RPL35A, TP53INP1, ERCC5, PRKAG2, MKKS, ELOVL5, LMAN1L, COQ3, SLC35A1, CD47, EHHADH, BDNF, RYR1, RLBP1, BRPF1, SPIRE1, TRIM39, LITAF, NLGN3, SMOC1, GCDH, PSMA1, TCHP, ATP6V1E1, SLC35C1, KRAS, B2M, PIAS1, WT1, NSD1, ATP1A1, PALMD, ATRX, SLC17A7, TPST1, ETV6, DACT1, CFLAR, SAMD9, CCR2, TBC1D15, BST2, NEK9, FOSL1, EZH2, BTK, CENPF, PTPRO, CHD7, STX8, WDR73, PCTP, SMO, MAP2K2, TAP2, FANCF, PEX19, FAM50A, OLR1, CSPP1, GNB5, S100A14, SORL1, PNPLA8, BID, RNF26, B3GALT2, CD38, VIM, DTNBP1, RAB3B, VIL1, DYNLL1, CDC50A, CUL4B, CLDN1, QRSL1, PLCB3, TERT, C1QBP, IL23A, GFPT1, FXR1, YAP1, CHRNA10, STAG2, DNAH17, TLN1, ATP6V0C, VANGL2, IKBKG, CALM2, MAP2K1, CD4, OPN1SW, OPRM1, TMEM127, AGGF1, CRY1, VPS13D, ISG20L2, RHEB, HRAS, P2RX5, CPT2, PPP3R1, FZD7, PPP1R1B, SCEL, RBM22, AURKB, KRT17, PTPRC, PCDHB2, RRAS2, PSMA3, PPARD, CHRM3, CEACAM1, GTF2I, TBP, CHMP6, CD19, SP1, SPTBN1, GLI3, BRCA1, AHI1, SPIRE2, MLH1, CLCNKB, RRAS, BLM, PLAG1, CUL5, TRAF6, SH2D4A, KYNU, AMIGO1, TASP1, TP53, DRD3, TFEB, MCOLN1, TPI1, TOR1A, CAPNS2, POLR3A, RFWD3, AMDHD2, PTPRJ, CCL23, COL17A1, KLHL22, CALM3, RTTN, AP3B1, PHOX2B, LACRT, LPGAT1, SALL2, CASP8, KCNE1, NOS1, NODAL, TRAPPC4, SDCBP, SCO2, SERPINE2, PRKAA1, CDK10, FGFR3, BTBD7, CDC25B, STC1, CDK5RAP3, TGFB1, TAOK1, CSNK2A1, SYTL2, GABRG2, SAMD4B, BANK1, PSME2, CALD1, THRAP3, KCNK3, KCNQ1, SEC24C, PDYN, KIF9, CXCL12, RIN2, BCL11A, RPL11, SMARCA4

Column: 12920_2022_1306_MOESM3_ESM.xlsx-GO_gene_sets_used_in_the_GSEA-Unnamed_249
Caption: Additional file 3. GO and KEGG gene sets used in the GSEA
Genes (425): PTGES2, TGFB3, BAIAP2L2, RPS26, LINS1, NEDD4L, PSEN1, SMARCAD1, PDPK1, NPHS2, CPT2, GPR101, ADCK1, TOE1, SRD5A2, CLCN4, EPHX2, SYN2, NDUFS1, TBX20, THADA, DYNLL1, SDCBP, DDHD1, ADAM17, PTX3, CYFIP2, CRB2, CYP4F3, ATP13A1, DNMT3A, REEP1, MMP28, SMURF1, PCNA, PRPH, TALDO1, TRPC6, ZSWIM5, DERL3, WAS, GNE, LMNA, PLOD1, ABCG8, PIK3C2A, ORM1, SFXN3, RIPK1, SEMA4C, PKD2, CD59, NAT10, GHRL, HECW2, CASP10, COL6A1, CDC27, SPHK2, YRDC, GBA2, NOS3, BUB3, CXCL12, FNBP1L, MCPH1, DUSP21, PDGFRB, OPA1, NF1, NAV3, FH, MRPS22, COL12A1, MGMT, BBS4, RORA, PYGO2, EBF3, BSCL2, SLC1A4, RAD18, STK11, ABCD3, PPAT, RPGRIP1, KCTD1, CDH23, VAMP3, NRP1, EDA, DNAJC19, KISS1, TEAD4, ACSL4, BMP1, CD36, VNN1, SOD1, PTPN2, DPM2, SPI1, PAX8, PRICKLE1, SNRPC, PPP3R1, JMJD1C, FARP2, PML, PALM, ZGPAT, CCL2, MTMR2, CEP192, PERP, ENPP1, PAG1, TSKS, CEP72, OSM, VAMP8, TMOD1, CRX, POP1, TNFSF4, GDF3, PLP1, RNF113A, RPL26, ARHGAP18, PSMA4, TRPC5, UBE3A, SOCS5, CTDP1, SDHB, ZSWIM6, PPP2R2A, VPS13B, IFNGR1, MASP1, CD40, COLQ, SCYL2, ITSN1, ACTN4, PTN, PRPF18, TRIM8, IER3IP1, FBF1, ZDHHC18, DDHD2, ITCH, CSPP1, RPS6KA5, SPTBN2, ALG9, USP7, OFD1, TMC7, PRPF8, CA8, PLSCR4, ATP8B1, WNT1, CD1D, REEP6, CDC73, SEC63, CROT, TSEN54, CAV1, PRKCE, SEMA5B, TAOK2, LEMD3, PSMA1, MAPK1, ARX, SORT1, PTGS2, PYCR1, SLC26A6, BTBD10, RHOT1, DDX41, DYNC1LI1, CHST3, GNPAT, ABHD14B, PLA2G10, POU4F1, TLE6, SOX18, PDE6B, PLXND1, SPAG1, MS4A1, ING3, ERBB3, FANCL, RARRES2, NUP155, PDE9A, MTX2, IKBKG, S100A8, RNF34, COX6A1, RAB3D, GNG2, FANCF, BDKRB2, FOXRED1, TGFB1, P2RX7, CSNK2B, THOC5, BAG5, CDC50A, TRRAP, OR5M9, PHIP, DGAT2, KCNH6, ALG11, SYCP3, RETN, TBX18, PTPRJ, CEP290, UBE2J1, MRAP, TAL1, SDHA, TBCE, SCNN1A, TNFRSF4, PRKDC, GPC3, POMC, RHOA, FKBP14, C19orf12, TMEM108, PRKCA, KRAS, PDSS1, PRKAR1A, MAGEL2, PHLDB2, TNFSF9, EBP, FZD9, MBD2, KIF22, IQCB1, SMURF2, GAL, PSMD12, SDHD, TRPC1, PAK6, SLC2A1, RAB5A, FGF3, PTPRZ1, ATP6V1C1, STAG2, PCDHAC2, ECRG4, IRS2, COL18A1, LAS1L, SYNE2, ROM1, IFITM1, PSMD13, WDR77, ST8SIA3, G6PC3, WDR1, SFRP2, FZD3, CCL23, APTX, NOG, SSR4, SHROOM4, BCR, FBXL20, NR1H4, ACAT1, USP34, CHRNA10, BRSK1, MID1IP1, GNA11, CALM3, CFD, TMEM100, TUBD1, PTPN1, NR3C1, HPGD, RYR2, ZFP36L1, PMS1, ARFGEF2, TNF, RIOK2, P2RY12, SPN, GPR35, DNASE1, SACS, DPM1, STX11, CARD11, TM7SF3, FANCG, SNX14, DALRD3, RSAD2, CD5, ATP1A3, GTPBP3, RPS13, CDC6, PSMB6, RAB27A, CASK, RPS27A, PCCB, CACNA1B, CCND1, PTEN, NDFIP1, HNMT, ARL2BP, OR8A1, C1QBP, RPS10, C3, PECR, THBD, MAP4K2, TFAP2A, NDST1, SPANXB1, FGFRL1, SERPING1, RNF6, CCL25, DDX54, IARS2, ARL13B, BCOR, ZNRF1, PDE4B, RECK, TIA1, ANTXR2, RALB, MBTPS1, VPS25, CUL5, RAP2A, ZFX, PEX6, DPF2, DAZ2, NRAS, CAV3, SLC10A7, PALLD, PRY, WDR4, CYP26B1, PHKA1, HS6ST1, RSU1, TNFRSF8, RAN, SLC12A8, FANCA, KCNE3, MFN1, FEZ1, BAD, PKHD1, EXTL3, JAM2, SHH, YY1AP1, SUPT6H, PIGO, PRLR, SETBP1, PAX2, SYT15, DGUOK, ANLN, MED12, TGIF1, PIK3CA, NOVA1, SYK, DDX6, MAOA, ATR, PAF1, B3GALT1, PEX13, PRKCH, CDK10, UCP2, MAP2K2, MRPS18A, PNKP, NR1D1, TGFBR2, SPARC, MYO7A

Column: 12920_2022_1306_MOESM3_ESM.xlsx-GO_gene_sets_used_in_the_GSEA-Unnamed_250
Caption: Additional file 3. GO and KEGG gene sets used in the GSEA
Genes (414): TBL1XR1, QTRT1, ITGB4, PIK3CD, LYZ, LRRC8E, SPIB, COG8, FBXL20, S100A6, BCORL1, DNM2, RGN, BCOR, PDGFB, SMOC1, MYH6, NUDT15, KRAS, SYK, STAC3, PABPC4, PRNP, XAB2, SMARCAD1, FANCL, PICK1, JMJD1C, IDS, ORM2, FLI1, MLH1, JAK2, PCK2, ZNFX1, TMEM106B, DHX38, TNF, ATP12A, AFAP1L2, BLK, IMPG2, KCNJ10, SPHK2, TUBD1, TRPC6, RFX5, UPB1, BRCA2, NDRG2, ZFYVE16, KIAA1614, AXL, EXOC1, ACSL4, NUP214, GLRX2, STX10, AAAS, GNE, TNFAIP3, OTUB2, PDCD5, MYO7B, SLC38A1, PIGN, ZSWIM6, ZDHHC12, DEPDC5, MDH2, FBXL15, PRKAG1, IRF2BP2, PKN1, CCL5, NIPBL, CBR4, NUMBL, BGN, TPM1, AFF4, PCCB, TMEM11, SLC25A4, LMBR1L, HAPLN2, BAG3, JPH4, THG1L, PRKCQ, SNX4, TFAP4, JAG1, CCDC28B, P2RY1, PCDHA12, OTX2, SPP1, AHR, PEX12, TAF1, ANGPTL6, PTPN6, PNKP, XKR8, TGFB3, CCR2, TOX, BID, SNRPD1, APC, DHDDS, RAP2B, APH1A, SMU1, TNNC2, ANG, DDHD2, TRIO, RND2, GHRL, KIF22, EXOSC9, PRB3, RAB3A, HMGA2, ZP3, CPLX1, TBX20, SETBP1, MRPS10, PREPL, LIMS2, RSPO2, GTF3C4, AKT2, PIGG, CCL25, CLCN4, ENPP2, SYN2, OR4K2, TLR4, PPP3CA, PKP1, NOTCH1, SYT16, TERT, TCOF1, SHANK3, CBFA2T3, CRX, NRAS, GPC4, LST1, TNFRSF14, NXT2, DNAJC11, RPS7, PDE4D, CD40, SH3GL1, MAP2K2, NOX4, TYROBP, LAS1L, RORC, SOD2, BUB1B, RAB22A, TXNDC5, BCL10, VCP, RREB1, MAN2B1, RET, SEMA5A, KCNB1, LHPP, SETDB1, BAG4, PRKRA, FGFRL1, SLC6A18, BECN1, ATRX, PVR, XBP1, UQCRB, DARS2, BBS4, SAXO6, PKHD1, DGKZ, PAK6, PSMD6, CD3G, TLR3, TALDO1, CDC42, CNOT1, LRRK1, EZH2, PANX1, DPM1, PROKR2, CHMP7, TRIM5, PEX16, CALR, WIPF1, WNK1, PSME1, TAOK2, MKS1, PIGM, GHSR, PINK1, PSMD10, RAI1, WHR1, TRAIP, PIK3R1, BCR, AMIGO1, ARHGEF7, PSEN1, OCRL, LZTR1, VANGL2, CLMN, PARP11, FADD, ACAD11, C4A, CASP8, C1QBP, CHCHD2, TUBGCP2, SP100, TWIST1, PSMA5, RAD51C, SPTBN1, NTNG2, BTRC, SLC22A6, PFKFB2, IFT122, DACT1, PDGFRB, ABCC9, FBXW7, SOCS3, NT5M, PSMB7, PIGT, IL1RAPL1, RAP1A, S100A9, MAPKAPK2, KREMEN1, SCNM1, ERGIC1, TRPC7, CD74, FARS2, NLGN2, CD86, ROM1, FANCF, SCN5A, PDHA1, NGLY1, PPP2R3C, KCNK9, COX7B, GALNT11, TGFBR2, SLC10A3, CYP19A1, GJB1, PSAP, ATN1, EVC2, LTC4S, ATP6V1E1, SEMG1, USP37, CHFR, FANCB, KCNMB1, TSC1, SMS, SERPINF1, ABCG5, TBX15, FBXO11, RAB11A, SFRP1, SSH1, AP4E1, ROCK1, ARX, MYOM1, KEAP1, MAGEL2, FANCA, TMED9, LFNG, CEP290, TERF2IP, CAV1, OR5M10, SRC, PRPH, RPS11, AURKB, AMT, PRKCG, CCR6, FIP1L1, ABCD4, ATP8A2, LMNB1, HBB, SIPA1, SYP, MCTP1, POU3F2, GJA5, BAD, LIN7B, PTPN2, NUP107, IFT74, UCP2, ATP8B4, ATP2A2, MAG, BAX, SNX14, AHDC1, RAD52, PPP1CB, CREBBP, PTRH2, NOC4L, PPP1CA, USP5, NXN, DDI2, RPS14, MORN2, FOXH1, CIZ1, DGAT2, SHH, RNASEH2A, AKT1S1, ZDHHC7, NPHS2, PIK3CA, SEMA7A, SULF2, TRIM8, TACR3, OXCT2, TYRO3, PSMA2, COPS3, PAF1, TUBE1, SLC6A9, HDAC4, ZFP36L2, ERCC8, RAC1, CUL4A, SOX10, PLP1, RAB2B, SDCBP, PARD6G, F11R, RASA2, ECM1, CALM3, RAP1B, PSMD13, RPS6KA5, NKX1-1, GP9, RNF168, ERBB3, G6PC3, BSN, DHX16, SERAC1, RANBP2, TOR1A, PTK2, CD6, EVC, TLE1, PRKCD, ANKRD11, RTTN, PLA2G3, MAP2K3, HPGD, BMP2, ALG13, FGFR3

Column: 12920_2022_1306_MOESM3_ESM.xlsx-GO_gene_sets_used_in_the_GSEA-Unnamed_251
Caption: Additional file 3. GO and KEGG gene sets used in the GSEA
Genes (420): SNX3, CD83, RTN4, NOTCH2, LGALS12, ATP10A, POU3F4, VPS13D, ANKZF1, TK2, BCORL1, SDCBP, PIK3CA, GUCA1B, AURKA, SET, BRCA1, TFDP1, CXCL6, ZNHIT3, WAC, TYRO3, MRPS18A, TNF, TLE6, SOX4, IRF6, SERPINE2, RPS15, SHANK3, CAMP, DDX56, WDR77, KCND3, MAOA, ENTPD6, SRD5A1, UMPS, PTTG1, GJB1, ALPL, SEMA5B, TUBG1, IFT52, IMP3, COX15, SPA17, BDKRB1, PRKCA, SRF, TMTC4, MARK4, TNNT3, PBX4, ATP6V1A, HDAC4, TLE2, SNX25, MYOCD, NGLY1, FSIP2, PRKAR1A, JAM2, RPS27, PPP3CB, JPH2, VEGFA, C8G, AHNAK, ALG1, BCL11B, ATP13A1, PSAP, PAFAH1B1, KALRN, SPIRE2, TBX3, NUP155, PKP2, AKAP12, ELOVL5, CD3E, ABCB1, SPP1, CUL5, TBCE, TRIM45, PTAFR, PDSS2, IRX3, STIM2, STX1A, PENK, AFF4, RIPK2, PSMB8, CDC73, RAC1, SYPL1, CD40, CALR, SDCCAG8, ABHD6, TGFBR3, IVNS1ABP, TRIM5, ARHGEF2, CD81, TSC1, NCKIPSD, SEMA4G, NDUFS4, TINF2, MIB1, CHMP7, NUMA1, IDH3B, ATM, SLC12A5, DNAH5, NHERF1, PRKCD, B2M, CSDE1, EEF1A2, EFEMP2, RAB3B, CAMK2B, SLC2A1, PEX19, NDUFA10, PPP3CA, PLA2G4A, FANCA, DDX6, FBXL4, ALKBH7, GLB1, NPFFR1, ACTA2, PAX4, JAG1, TUBE1, PPP1CC, IQSEC1, ABCA1, VAV1, SORD, CLOCK, PIGY, LYZ, SAR1B, ALDH5A1, IL7R, SLC25A4, CDKN1C, BNIP2, MERTK, TSEN34, STYXL1, SEMA4C, MYOC, SGPL1, ENY2, MYH3, PEX26, PTCH2, NDST2, CAV3, ARV1, TUBB3, ATP1A4, ZCCHC3, SLIT2, ERCC5, TGFBR2, CXCL12, KCNA1, CDK5RAP2, DPM2, UROD, ZBTB24, PAFAH2, CLEC6A, AIP, CHRNA4, GNS, NAGLU, PHF6, FIP1L1, CCL19, AKR1C3, PSAT1, NYX, PHYH, ADAMTS13, PSME1, MPL, PRKG1, EVC2, LOXL3, BAZ1B, DMAP1, TMEM126B, USP38, TFAP2A, SNRPD2, IL10, MTHFS, BCAT1, TFRC, HYCC1, CBL, DNMT3B, XRN1, PARD6B, PECAM1, PARVG, ERCC3, ADAM17, SYP, SEL1L, PIK3R2, CASK, TRPV1, DENND4C, TRADD, MYCN, PEX3, BAD, SUMO2, HRAS, POLR2A, CHD7, WARS2, SYT3, RAP1B, SREBF1, IL2RG, ZC3H8, PAK1, GPR137B, SLC16A2, TERT, CAV1, ITGBL1, ASH1L, OFD1, IFNG, PIK3CG, PRKDC, CAT, MMP14, JMJD1C, PRKCH, OR5B2, COL11A1, TBX18, TPP2, PTPRC, ARHGAP9, ZBED1, PRG2, TSLP, MAP3K7, PRKCE, CCT5, MYO5A, PALS1, TP53BP1, PTPN6, MED12, NTNG2, TCF7, MMP9, HYOU1, PPARA, SYNJ2BP, LEF1, PPP1CA, PORCN, GM2A, P2RX1, MAP4K4, PCDHA11, PRKCQ, FBXL19, PRKACB, COX8A, RFC2, LEFTY2, TRAIP, GOLPH3, PDHB, PSMB4, PF4, SAA1, INS, ALS2, CHRNA3, TNFRSF1A, MICAL1, AJAP1, PUS3, RAB11A, NCK2, PDGFRB, CUL4B, SEMA5A, PTK7, ADAR, UBE2V2, PSMA6, GALNT11, RPSA, PSEN2, PRDM9, GBA1, CDK10, CDC23, DPF2, BAIAP2L2, GFM1, PNPLA8, VDR, LGMN, ZFYVE26, DYNLT1, YWHAG, COP1, KCNE1, MAP2K1, SPPL2B, PCK2, CAMLG, RFWD3, MED25, MDH2, TIPE2, RGS2, KEAP1, AIFM1, PTEN, LRSAM1, ZMPSTE24, HERC1, PSME2, SCD, NOL3, C3, IFITM5, VPS35, BCAS3, OPTN, DERA, RPS19, RAC2, BRIP1, UBE3B, CDK5RAP3, ZCCHC8, SEMA6A, MAP3K1, MAP2K5, C19orf12, G3BP2, INSR, SLC1A2, DIAPH3, CORO2A, ADAM9, GPSM2, HPS4, CLCN4, ATN1, PCOLCE, LMNA, EIF2AK3, ACE2, SERPING1, TRAF6, SATB2, PLEKHA1, APOL1, OR4K13, EMILIN2, RIN3, ASCC1, ELOVL2, PINX1, RPS12, TOR1AIP1, NPY2R, ARHGEF11, SKI, PSMA3, DUSP22, SLC25A31, WASL, IQGAP1, CDT1, NOLC1, MTMR2, RASA1, ING4, ROCK2, COL17A1, IRF2BP2, CDH23, EXTL3, TNFSF15, HMGCL, THOC1, PRP4K, TCOF1, MARVELD3, SEC24D, SHH, PHEX, NIPA2

Column: 12920_2022_1306_MOESM3_ESM.xlsx-GO_gene_sets_used_in_the_GSEA-Unnamed_252
Caption: Additional file 3. GO and KEGG gene sets used in the GSEA
Genes (423): SORL1, TFDP3, VANGL2, ATP1B1, MAP2K2, CA2, FIP1L1, WNT7A, MKS1, SREBF1, TBL1XR1, CLDN19, DYRK1A, SMARCE1, RET, SON, NMI, STX17, PUM1, TNFRSF1A, XPO4, STAG2, PLA2G10, TSEN34, POPDC2, FANCA, VCPIP1, DCTN1, SLC1A3, STAT1, PPP3CA, PCNA, PRDX6, MBTPS1, NEK1, TNFRSF1B, RAB4A, RHOT2, AGPAT2, PIK3CD, DOCK6, ARHGEF2, NIN, BBS12, GNPAT, SPTA1, AP3B1, PTK6, LFNG, CCL3, SKIC8, IQSEC1, GATA1, UBB, ROCK2, VIPR1, FANCL, VPS18, ACVR2A, MMP14, TRIP4, CDH22, YTHDF1, SYT5, RIOK2, PRKCE, SRF, EBP, SDCCAG8, VAV1, CREBBP, ATG5, RIN3, INPP4B, NPR2, RASA2, TRIM46, IGHMBP2, PLXNB1, EIF2B2, HSPD1, CDH1, KRAS, PEX26, FRMD4A, PDCD1, TSC1, KLRC4, FZD5, TARDBP, MCTP2, TTYH3, BAZ1B, TMEM67, PAF1, PREX1, SPARCL1, STOML1, CLTC, MYCN, TFR2, IL21, MRPL47, OTUD5, THOC2, GCH1, PLCB2, VEGFA, SLC44A2, PDHA1, PAWR, NDUFA12, SLC39A8, PTGDS, NRGN, RBX1, ACVR1, BUB1, MRPS10, PTEN, GNS, ACSL4, TBC1D4, STAT5B, PRKRA, ROCK1, C3AR1, MAPK7, SLC4A11, SLC45A3, EXOSC4, USP30, PRCP, CHMP4C, CSPP1, RB1CC1, PYCR2, PORCN, INTS1, EDA, LDB3, AURKA, SLC44A4, RNF39, BCOR, RIN2, TIAM1, RPL26, CAMK2D, SOS1, FAS, PTPRJ, ATP7A, TUBA1A, HHIP, CALM1, ABCD4, ERCC2, POGZ, SERAC1, RAC2, MTMR14, TCF4, RAB11B, FZD1, TSLP, NDRG3, POMP, IRX1, AP2S1, TLR2, NTN1, TLR4, SLC39A4, CCL21, PTPN11, TRPT1, TRAF2, FOXH1, SLAMF8, KLHL14, TOX, PRKCI, RHBDF1, SRC, PSMA7, SNAP29, OR11G2, QDPR, MAOA, VCAM1, LOXL3, STAC3, CDCA7, AP2M1, BECN1, RRAS2, IDH3B, RPS15A, OGFOD1, JRK, PSME2, KCNQ1, PKD1, CYFIP2, CTR9, FMNL1, SERPINE1, ENPP1, RAP1GDS1, CDK10, PPCDC, PNRC2, EPS15L1, NDUFB10, BACH1, BCAP31, CWF19L1, GDF15, TNS3, FOXP1, C1QA, PSEN1, TCF3, MAPK1, EPX, SNCA, LRBA, PCDHA7, SYNJ1, PEX7, ARPC5L, TRPM4, DMD, RTTN, ATP8B2, NIPBL, PEX13, BAG4, DDIT4, PKP2, ADAMTS10, WDR35, BRAF, RFWD3, CAV1, DCXR, CLDN18, ERCC6, ZGPAT, RLBP1, STARD13, TRIM37, NADK, C19orf12, PTBP1, VIL1, MYO9A, IL21R, MINK1, PPP2CA, THBS4, BDKRB2, ST3GAL5, MAP2K6, RGS18, RAC3, TNXB, ERRFI1, KALRN, PHIP, NDEL1, IL17RC, CD28, BBS7, MAK, PPARD, SLC1A2, BBS2, MKKS, MTMR2, IFT20, ZNF304, C5, RUNX1, SMURF1, DEPDC1B, CBFB, EXOC1, PTK7, TCF15, ACTN2, PSMB9, PREPL, DNAL1, GALNS, PNOC, CAMK2N1, FADD, NDUFS3, DCTN5, SNRPB, SLC2A1, SORBS2, S100A4, MYSM1, DUSP21, EOMES, MINPP1, NCK1, BCL11B, HK1, MAOB, CRADD, GTPBP10, VPS11, RGS3, PA2G4, PARP16, TBC1D24, SSH2, TOR1A, KIAA0319L, PTPRC, TLE3, MID2, ATP6V1B1, ABCB4, IL23A, DCLRE1C, DHX16, CHD7, CHST1, JMJD1C, RPS13, TRAPPC4, RREB1, PF4V1, ITGA3, SPTBN4, CD40, SLC25A4, CEACAM1, RERE, NOTCH4, IKBKG, POMC, FGF20, PRKACB, SEMA7A, TFDP2, PARVG, OR5AN1, PPP1CB, SLC7A5, BTK, IPO13, PRKCZ, MYH3, PRKAR2B, GNA11, CYB5A, RRN3, PPP1R9B, PPP3CB, F2RL3, STAT4, TRRAP, RASAL1, RSPRY1, ADIPOR1, IFT80, CDC73, ADAR, SNRPD3, TRAF1, HCN3, STXBP1, CXCL11, BCL2, BBS4, MAP3K7, ARX, DOCK7, PAM, FBXL4, RIPK1, MUC16, HYCC1, PRKX, NRP1, LPXN, PDK1, MED25, ERCC4, APLN, KLHL7, PSMB5, PSMA4, APTX, CAT, PPP2R3C, RAF1, ADAM17, UBE3A, HOXD13, PIGR, RNF123, FANCB, CYB5R3, STAMBP, FLNA, CD4, TAF6, SLC25A28, SNURF, PKLR, PIK3R3, NUP107, RPS29, ZFYVE26, F8A1, THBS1

Column: 12920_2022_1306_MOESM3_ESM.xlsx-GO_gene_sets_used_in_the_GSEA-Unnamed_253
Caption: Additional file 3. GO and KEGG gene sets used in the GSEA
Genes (416): CXCL5, BRIP1, NEDD4L, TTC12, NCOA3, TRPM2, RTN4R, COL6A3, PDE6D, ZFP36L1, CNOT3, KLF4, FZD6, SMTN, C4A, CEACAM1, TBX3, PRKCH, ATP7A, PIGQ, STK16, RORA, IQGAP1, TLR2, PTGFRN, FLI1, IL11RA, SCN9A, TBX18, RETN, CDKL5, EGR2, CNOT2, SIX3, ZC3H12A, RYK, GPR137, PIK3CG, BAX, COG6, SYMPK, C1QBP, PNPT1, OR11H4, NIPBL, PRKCG, RAC3, PIGO, FAM53B, XAB2, MYH7, DNAJA3, ITGA6, DPM1, PPP3CA, SVIL, PLA2G3, PER2, PRDX2, NDUFA10, PPP2CB, PKHD1, CRISPLD2, MAPK3, CLTC, POMT2, SLA, MED12, ATXN2, MDH1, CACNA1A, SETBP1, PPP3CC, SLC5A5, SPPL2A, TLN1, ATP10D, UCKL1, SLC10A3, CRADD, PACS1, RASGRF1, COP1, BAZ1B, SIM1, PDE5A, WDR48, CD36, MAP2K4, BNIP3, TLR4, RELA, OTX2, SPHK1, PDPK1, GNRH1, AURKA, SLC25A40, NUCKS1, PRKCA, MKKS, TLE4, NAT10, AFF4, TP53, TNF, KLRC4, LPIN3, PNPO, MAPK8, SMARCE1, RGS4, HEG1, PRKDC, SULT2B1, NUP133, CIDEC, CUL5, SRGAP1, PRDM1, FANCG, MAF, AHDC1, CUL3, RPS20, CDC6, POU3F2, KMO, COL6A2, WNT7A, BMF, WDR35, TRPM6, VEGFA, FRAS1, ATG3, ERLIN2, ABL1, SEC14L1, ANXA8L1, RBM41, LIN7C, OBSCN, MYD88, XPR1, TMEM25, TBX22, PPP1R15B, PKN1, PTPN3, TMEM63C, CCL5, ALG13, ENPP2, ACSS1, TNNI2, PCCA, PIP, AVP, CD68, PRSS12, RPL27, IDH3B, IFITM1, SDHB, CCBE1, EDARADD, BUB1B, MAP2K7, LFNG, TCIRG1, BCKDK, AIFM1, GNG2, RAP1A, PRPF8, RIOK1, ARV1, PITPNM2, MYO9A, CBL, CASP3, MAP1LC3A, COL11A2, GPC4, DACT1, SUV39H2, TCF7, GLDC, RAB11A, SAMD9, AXIN1, CALCOCO1, PIGT, PTN, MFHAS1, RSPRY1, FOXP3, NCR1, ALG9, NIT2, CDT1, NTF3, TIMM22, GLI3, JPH3, SEMA3E, WIPI1, BBS4, PPARG, WNT2, PVR, LTBP4, WNT1, CAV3, NSD1, ANTXR2, TUBB3, A4GNT, PDK2, GLRX5, MYSM1, ISG15, PTEN, MLYCD, BNC1, KRAS, TBC1D15, ERAL1, CDC42, MYOT, UCHL1, LZTR1, HPS5, ZAP70, CLOCK, PRKCZ, MFN2, HS6ST1, MMP23B, BCL10, DGAT1, FANCL, POLG, RAB1A, FZR1, RASA1, CAV1, TF, TIMP1, NPR1, PTCH2, TPRKB, CFL2, WAS, IGBP1, CRX, ITSN1, DYNC2H1, MRPS14, PIK3CA, BCAT2, MAP4K4, GAL3ST3, PDGFB, NOG, TCOF1, PLOD1, SLC1A3, STAM, TAF1, NEB, SERPINB2, PIGY, RAB5A, RPS16, PSMA5, APTX, SH2D1A, DGKZ, CHD7, ITM2C, SRF, SLC16A2, PLCB3, CD19, PLAG1, SPTBN4, TNKS, ATP1B2, USP36, CLCC1, WDR77, CEP290, ATAD3A, CLCN4, ALOXE3, STAT3, RAI1, TLE1, TNFSF4, NOL9, PPP1R10, ALDH1A2, MBD4, PHEX, NEK1, SGCA, PSMB8, REXO4, RAD21, TRAF2, ADNP, ACAD9, YIF1B, GMFG, USP6, PTPN11, MRPL37, BBS2, RPS14, NDFIP1, RARG, RIOK2, SNAP25, NDUFS7, RPSA, TRIM8, OASL, AVPI1, GNS, ACTN4, MTMR2, KCNH6, RPA1, BCR, PPP1CC, PIK3CD, POU4F1, BAG4, VAMP8, AP1G2, VPS11, MKS1, RAB11FIP1, SPARC, CD40LG, TREM2, S100A6, TMEM39A, PHF6, PSEN1, PRPF31, CAMK2G, BLZF1, PORCN, FANCA, SLC1A4, OCRL, DCHS1, PKD2, SNRPE, ABCC11, GUCA1C, GATAD2B, YWHAE, KGD4, EPB41L5, PSMB1, VNN1, MFAP5, UBE2B, POMT1, PTGER3, RAP2C, PRKCD, MYOCD, ITGB1BP1, SOS2, PIK3R1, LSS, ERCC3, NR1D1, RSBN1, SMARCC2, SAR1B, EFTUD2, PSMB4, TNFRSF12A, PPM1F, P2RY12, EIF2S3, DNAI2, ATP6V0B, TRIM14, OR4D10, DGKE, PSMB10, PAK1, FIBP, BCAS3, GRAP2, NIN, ARX, RPS27, WWOX, SLC25A11, CBS, EIF4G1, YWHAH, WARS2, TRPV6, AP3B1, PDP2, PARN, PCDHA5
